Paper: PMC5363819
Gene lists read by software from the paper's tables and supplementary files (Rummagene). Names were converted to human gene symbols, whatever the organism studied; row order is not kept.

Column: v1.xml-Table_1-Gene
Genes (37): CDKN2B, DNM2, DNMT3A, RUNX1, JAK3, KRAS, PHF6, RB1, NRAS, TLX3, IL7R, FBXW7, RPL5, BCL11B, FLT3, NOTCH1, CNOT3, TLX1, GATA3, LMO2, PTEN, RPL10, NF1, EED, EZH2, SUZ12, TAL1, LEF1, MYB, AKT1, ETV6, JAK1, WT1, PTPN2, CDKN2A, STAT5B, RPL22

Column: v1.xml-Table_2-partner_gene_1_oncogene
Genes (17): NKX2-1, LMO2, ETV6, SPI1, RUNX1, LYL1, SET, TAL1, LEF1, LMO1, WT1, NKX2-2, TLX1, MYB, MEF2C, TLX3, BCL11B
